Paper: PMC12456013
Gene lists read by software from the paper's tables and supplementary files (Rummagene). Names were converted to human gene symbols, whatever the organism studied; row order is not kept.

Column: msystems.00451-25-s0001.xlsx-DESeq2_norm_mean-Unnamed_5
Genes (8): C12orf57, C2, C3, C4A, C5, C6, C7, C9
